Source: Rummagene, which extracts columns of genes from supplementary tables. Genes are given as human symbols even where the study used another organism, and not in the table's order.

Genes (18): AKT2, AOPEP, BCAR3, CCPG1, CIT, DNM3, FBXL18, GNAI3, HOXB3, LMTK1, LRP1, MCM7, NELFA, RUNX1, SLIT2, SREBF1, WDR82, WWP2
Column: 41598_2019_Article_52727.nxml--Gene
Caption: databases, including Ensembl Genome Browser (https://uswest.ensembl.org/index.html), miRIAD (http://www.miriad-database.org), and miRStart (http://mirstart.mbc.nctu.edu.tw/about.php). A total of 1,8**2**  List of top 20 methylated miRNA host genes in FECD, with 14 of them being hypermethylated and 6 being hypomethylatedCITSREBF1C9orf3SLIT2WHSC2WWP2MCM7BCAR3AKT2DNM3AATKLRP1HOXB3GNAI3MSLNLFBXL18WDR82CCPG1RUNX1PVT1

Paper: PMC6841734
